Paper: PMC8065226
Source: Rummagene, which extracts columns of genes from supplementary tables. Genes are given as human symbols even where the study used another organism, and not in the table's order.

Column: mmc2.xlsx-fpkm_of_DEGs-GeneName
Caption: Supplemental Table S2
Genes (32): SIGLEC1, DMD, CCL13, PGBD5, MGAT4D, NUP210, OTOGL, OXTR, MAP4K5, UFSP1, COLQ, SELE, INSRR, CXCL8, CSF3, LIF, PAPLN, CLEC2D, DDO, TSSK4, FOXJ1, HDAC9, STK10, CEBPD, MAFB, MAMDC2, MMP3, AFAP1L1, MMP1, KLHL17, TRIM7, CCL4

Column: mmc1.xlsx-rAS_vs_gAS-unigene_id
Caption: Supplemental Table S1
Genes (390): SLAMF1, RHBDL2, WNT7A, TSSK3, KCNS2, TAC1, C8A, POF1B, CEACAM16, SLITRK1, KMO, CALHM3, DSCAML1, TEKTL1, CXXC4, LIX1, TMIGD1, POU6F2, CHRM2, CPN1, TBXT, ADCYAP1, NOS1, NRL, BHMT, HOXC12, DPYS, GRIA4, PLA2G4C, SLC22A3, NECAB1, SSTR1, UPK3A, SLC6A14, DGKB, SULT1C2, P2RY12, DPYSL5, SERPIND1, CORIN, CAPN8, ANKRD22, SNCA, LYPD5, FHL5, MARVELD3, THSD7B, EDN3, PRB1, TSPAN1, RBFOX3, SEL1L2, CRYBA1, SLITRK5, NT5C1A, CIMAP1A, RPRM, LTC4S, FBXL13, CRP, TAFA4, KCNA4, HNMT, AGXT2, TMPRSS13, CDH7, CPB2, PCDH17, SGK2, GRID2, FGF17, FGG, HAAO, SLC4A1, SNAP25, ANKEF1, NLRP12, TRPC5, ACTC1, CYP17A1, GRM5, CNTN6, CBLN2, SERTM1, IL9R, ADARB2, SPATA19, TRPC3, SLAIN1, CALCR, ZBBX, ITPRID1, MYCT1, CTSE, EPHA5, TTR, ABCC2, ROBO4, DRC1, CAMK4, ATF7IP2, ST6GALNAC5, PLA2G10, CHODL, THBS4, RDH8, PCDH15, CNTN5, CELA2A, GABRD, SLC44A5, SLC46A2, LIPI, MSH4, GUCY2C, ALDOB, DNAJC5G, SLC27A2, SYCP3, CETN1, TOX3, LANCL3, HGD, GRPR, SRPK3, FGL1, KCNQ3, GRP, CAPSL, ADAM28, ALB, CACNA1F, GPR17, CRHR2, WNT3A, AQP9, MT4, S100A9, FOXA1, TRHDE, CPN2, CCDC87, CRH, CCDC7, SLC25A18, NPPA, MYBPC1, SLC39A2, POU3F4, NPY1R, PCLO, SACK1F, LRATD1, TAT, CARTPT, PTPN22, FAM89A, GABRB2, LRFN5, SPMIP8, GAL3ST1, HES5, MEIG1, PADI1, NMUR1, SNTG1, SLC2A2, OPRM1, SLITRK3, NKX2-5, KCNH7, MYL7, FERMT1, EPHX3, MS4A15, SYP, SATB1, CELA1, HCST, LINGO4, IMPG1, TMEM40, MUSK, ST8SIA6, VGLL2, GRIK4, SFTPD, FOXA2, HABP2, OTOG, CAPS2, ZMAT4, SLC45A2, SSTR3, CNMD, ZP2, TBX22, NDST4, CSTA, CLRN1, OTOR, HBG1, SLC7A10, OAS3, B3GNT5, GABRA6, OAS2, SLC15A2, LRP2BP, QRFPR, PMP2, DCX, DDO, CADM2, OVOL2, SLIT1, SORCS1, MYBPC3, LOXHD1, DNAAF11, GRIK1, KCNK1, GJD4, MB, PHACTR3, AP1M2, GRIA1, ALAS2, POU3F2, DRC7, AMBP, GRM3, CACNG6, APOB, MBL2, TBX21, CPNE4, KCNJ11, SLITRK2, ARPP21, RERGL, CCDC24, SMR3A, HOXD12, TNFSF11, MECOM, SLC5A11, PDE11A, MTNR1A, SKAP1, IGFBPL1, TOX2, APOC2, GALR1, GABRG2, BATF3, FAM3D, XKR9, RAB17, KCNV1, SYPL2, UPB1, MYO3B, ARL9, SULT1B1, HEPHL1, SLC10A4, ZAR1, SLC5A7, FSTL5, CLEC5A, ADAD1, GPM6A, ABCC12, GSC2, F13A1, CHST9, CPAMD8, LRRC7, GABRA4, PRLHR, ALKAL2, PAK5, SLN, PCDH11X, GPR20, ENTPD8, FCER2, SV2C, DMRTA1, CCL21, SPAG6, PTGDR, ACSBG2, RNF186, DCLK2, ESPN, SERPINA9, SLC30A2, MMP27, SIX6, TKTL2, LRRC9, LRRN1, EFHB, CHST13, COL13A1, GRIK3, PIWIL4, TM4SF5, CSRP3, NRSN1, SATL1, NETO1, TPPP, EDN2, CRYGS, PRF1, GJD2, KCNG1, RBP7, ANKRD65, BRINP3, FAM3B, PRSS54, NR0B2, FITM1, GHSR, GALR3, SPAG16, ACSM3, KCNK15, HTR4, CACNG5, VIP, TMC3, GABRA1, FRMPD4, CRHBP, CORT, PLXNB3, HES2, PCDHAC1, SNCB, CYSLTR1, NPY5R, TREH, PTPN5, CNTN4, DCLK3, SGSM1, SPATA4, HTR5A, TRIM54, GCNT3, KCNJ5, PPFIA2, UBXN10, LRRC15, ASIC2, FGA, SYT10, TMEM171, PTH, CHRNA2, SHISA2, VWC2L, KCNMB2, PPP1R1C, RPS6KA6, FAIM2, STXBP6, DPP10, PLPP4, AVPR2, ZSWIM2, GPR160, DYNC1I1, SOSTDC1, SIM1, IYD, RAB3C, LMNTD1, NTS, B3GNT3, ANGPTL1, RIMS4, RNF17, HS3ST2, FABP1

Column: mmc1.xlsx-eAS_vs_gAS-unigene_id
Caption: Supplemental Table S1
Genes (217): PLEK2, TMEM40, UPB1, MMP27, CSTA, CCDC169, CCNB1IP1, PLA2G3, HECW1, SEL1L2, ADAD1, SFTPB, LIPG, GALR1, HSD17B14, EPHX4, SYCP3, APOF, FGL1, CALCR, APOC2, CAPSL, SPATA19, DNAI3, CCDC87, TKTL2, GALR3, PPP1R1C, NTS, PADI1, NR0B1, IZUMO1, CPAMD8, MYL7, PRF1, CRYBA1, MBL2, TM4SF5, RNF186, GRM3, SLC2A2, SLC27A2, DIO2, CRH, HNMT, HTR4, OTOR, RERGL, ACSM5, PRB1, PDE11A, ZBBX, GRP, PLSCR5, MAPK15, PADI4, ACSBG2, ADCYAP1, SLC46A2, PTHLH, TBXT, ABHD12B, TULP1, SLC45A2, FABP1, CYP17A1, GABRD, CPNE6, PLA2G4C, NOS1, ALDOB, DNAJC5G, F2, FBP2, ARL9, S100A9, FAM3D, SKAP1, CPN2, DDO, CCDC7, TMEM171, PTGDR, ANKRD22, G6PC1, CACNA1F, CRYGS, MSH4, NRSN1, NT5C1A, GHSR, SERPIND1, ANGPTL1, DPP10, GSC2, KCNMB2, SLC6A14, CCDC27, KCNS2, XKR9, MT4, NRL, VIP, SLC5A11, TMC3, CYSLTR1, IMPG1, B3GNT3, LRP2BP, PCDHAC1, COL13A1, HTR5A, MTNR1A, SULT1B1, DDX4, SULT1C2, SLN, GNMT, SIM1, HBG1, POF1B, UPK3A, SIX6, FABP2, FHL5, GCNT3, GAPDHS, SLC30A2, CPN1, HABP2, GYS2, CETN1, GJD4, SYCE3, SMR3A, KCNH7, DNAAF11, CRP, FGF17, MS4A15, EDN3, MARVELD3, CRHR2, CALHM3, KCNJ11, ENTPD8, PROK1, CEACAM16, RNF17, AGXT2, PLA2G10, AMBP, AKAP14, NPY5R, TAT, GABRB2, SYT10, HTR1D, POU6F2, EFHB, C8A, DIO1, ZP2, IQCH, SFTPD, ANKEF1, PRKAG3, IYD, ALB, GABRG2, RBP7, CAPS2, ACTL6B, ABCC12, LIPI, PYY, SPAG6, DMRTA1, ADRA2C, RAB17, DRC7, VWC2L, ALAS2, NLRP12, GRIK1, GRPR, TSSK3, APOB, SLC26A5, THSD7B, NKX1-2, EDN2, NMUR1, LOXHD1, CPB2, KCNJ5, CLRN1, PTH, USP44, ATF7IP2, FGF21, TREH, MYBPC1, PDZD9, ENTPD3, TEKTL1, NPFFR2, TAFA4, FCER2, EPHX3, SPATA4, SLC44A5, ANKRD65, LYPD5, SDR16C5, VSIG1, GABRA6
